Paper: PMC10121614
Gene lists read by software from the paper's tables and supplementary files (Rummagene). Names were converted to human gene symbols, whatever the organism studied; row order is not kept.

Column: 41467_2023_37674_MOESM4_ESM.xlsx-Cell_Type_Marker-gene_identifier
Genes (59): XCR1 MARCO CXCR2 KRT7 KLRD1 NKG7 CLEC4C LYZ CD3E S100A9 CD68 S100A8 FOXP3 KRT18 FGB IL3RA CST3 CD1C CD24 BPI VSIG4 CLEC9A MKI67 SPARC GNLY FCGR3B JCHAIN CLEC10A MS4A1 CTLA4 CD4 TACSTD2 EPCAM CDK1 G0S2 MZB1 NCAM1 CLNK CAPS CCL22 CD163 FLT1 CDH5 CD79A IL7R IL2RA CEACAM8 ALB CCR7 FCN1 CSF3R CD8A TPSB2 KRT19 SAA1 CD5L VCAN CD14 FLT3

Column: 41467_2023_37674_MOESM4_ESM.xlsx-Neutrophils_Subcluster_Marker-CKAP4
Genes (973): PNPT1 GM2A CD68 CHST2 COQ2 POR BPNT1 LYSET CDA TLE1 CD83 RFXANK LTF TET3 ANKRD33 ZNF396 KARS1 HEXB GPAA1 SLC11A2 PADI4 SPDL1 GYS1 SPHK1 PHAX B3GALT4 NR2E1 POU2F2 CXCL2 SNRPB2 TMEM54 ZBTB1 HMOX1 PFKFB3 CFAP92 BATF CLIC4 OTULINL TRPV2 THUMPD3 ZNF605 PARL ZDHHC19 CNOT6 AKR7A2 HGF RAB20 PSME2 ANXA6 FBXL4 PI3 PHACTR1 SCAMP4 SFMBT2 CYP27C1 RSBN1 PIM2 AP4B1 S100A6 ECPAS QSOX1 NLN CD244 ARFIP1 H2AC6 GRPEL1 C19orf38 TENM1 STOM FKBP9 SPECC1L P2RY6 CD163L1 NOL7 KBTBD11 KATNBL1 NDUFV2 TP53 SNTB2 RELB SNX3 NEO1 TNPO3 LRSAM1 MT-CO1 TAF9 PRKCH BTN2A2 TPRA1 CTSA PTGES IER5 ADH5 TRMT6 ATP2C2 N4BP2L1 UVRAG TBC1D10C RSAD2 CD14 SFXN5 VILL PTGER2 DVL2 ACOT9 ABCC10 DMXL2 CHMP7 SPINK8 ZNF467 TPGS2 IFI44 HHEX LAMTOR5 LFNG NEMP1 CREG1 DAP RNF13 RCC1L SRGAP2C BTBD19 TMPRSS3 TP53I3 SIRT5 GTF3C4 NRROS SLAMF8 SLC51A ANO10 METTL21A MT1X RBM11 GPR84 TRAF1 PLPP3 TNFSF15 GNPTG METTL9 NLGN3 TP53I11 HERC5 PRUNE2 ICAM4 MAFB HNRNPF REPIN1 HINT1 XAF1 DUSP3 EMB CCDC22 KLF10 MAP2K6 COIL NEDD4 GK ALDH3B1 PLOD1 TIFA RNASE6 MAML2 ATPAF1 MORN1 PIK3C2B TMEM218 VCF2 GLMP FAM114A2 TICAM1 SVIP PLAGL2 P2RY14 SNAPC1 ARL6IP6 SPRY3 TMEM184B ATG7 PARP12 CCL4 CCNJL FAM151B RAB30 UCP2 RILPL1 MT-ND3 BLMH TBK1 CTNS NDUFAF3 ITGA1 TBC1D9B PLEKHM3 CLINT1 GK3 SEL1L3 UPB1 LNPK HK3 PLPP5 CA4 COX7C COX6C KBTBD7 CD274 SERPINB10 CDKN2C CRACR2B MXRA7 IMPA2 PFKFB4 RBM41 RBP7 ACRBP IFIT1 RABAC1 FGA ANKHD1 GADD45B SULT1A1 CUTC DPH5 MIOS TSPAN32 IDO1 GPI STARD10 ZNF839 AP1AR PNPLA2 IFIT2 KLHDC8B ZKSCAN8 IRAK2 PPP2R5A PECR IRAK1 ZNF316 MAPK6 CCDC93 VEGFA ANXA1 TFEC ZFYVE26 GDF15 GPR160 SP140L PLEC CEP97 PHOSPHO1 CCL4L2 MT-ATP8 INSR GPX4 CCPG1 VSTM1 LGALS9C ARG1 MYDGF CD63 PFKP MT-ND6 FNIP2 KIFC3 CYP4F3 ABHD17C SLC25A34 ZNF354A HK2 NEDD1 HCAR3 JAKMIP2 OTOA MT-ATP6 ROPN1L PPP2R5B KRR1 PRKDC CCDC43 SPRED2 TBL1XR1 VTN MIMS2 TWSG1 PFKFB2 THRA FOXC1 SCPEP1 CENPU HPN MLLT6 MBOAT2 RAD23A POGLUT1 VCL C1orf162 WASHC2C PDK3 ANAPC15 ZUP1 IL1RN NT5DC1 H3C10 MT-ND5 RETN LGALS3 NLRX1 HLA-DOB GNPDA1 ROGDI PPIF HILPDA CDKN1A HLX KBTBD6 SH3BP5L CES1 NAB1 ISG15 ZNF219 MCAM CENPC TNFAIP2 MPP7 RBM38 MT-CO2 C9orf40 RNF103 MACIR MARCKS ADD3 SLC3A2 MMP8 CAB39L GRK3 PTGER4 KL DAPK2 FRMD4B SLC71A2 CLCN7 OLFM4 BBC3 OGFOD1 NDUFS4 SLC26A11 PGLYRP1 MGAT1 FGL1 SLC6A12 DACH1 CANX GJB6 PLAC8 TMEM38A PRKAR2A TRPM7 CMPK2 HEXA SLC2A6 TMTC1 FAM177B CCDC144A NLRP12 PHACTR2 PGM2 PDHB MCM2 LDHA CCRL2 FBXO7 SPARC TMEM40 GTF3C6 RGL4 FRMD3 DNHD1 AURKA DNASE2 M6PR SEC22B ITGA4 GLCCI1 MITD1 SLCO4C1 PRPSAP1 ABCA5 HBEGF CD151 PRXL2B PLEKHB2 HSPA1A SLC20A1 HPGD OXER1 OAS2 TIPE3 LGALS1 CITED4 DBF4 BBLN PPM1M SYP TASL HSDL1 SLAMF7 FCN2 SMAD3 CYP17A1 TAF4 LGALSL TRAF3 ATP6V1G1 TXN CRABP2 C2orf69 GAPDH H6PD SEMA3C ARRDC2 RIMKLB PTPN23 KCNAB3 DLEU7 REEP4 RRAGD RANGAP1 DHCR7 ATE1 BORCS5 PDPR NXPE3 PDP2 TANC2 SCCPDH CDCA7L LACC1 PARP6 NUTF2 OSBPL1A LDAF1 TSPAN7 MX1 MGAT4B SSPN ZC3H12C CNIH1 PLBD1 MTHFR SLC43A3 GJB2 PTPRN2 ZNF398 NUDT19 SFXN1 ZDHHC2 FUT4 FNDC3A TNFAIP6 SUSD3 SAMHD1 PIM3 PM20D2 GBP1 NAGK FAP DRC1 SPATA33 SMIM29 PHTF1 ZNF385A TNIP1 TOM1 CHST7 EIF5A2 PRNP PDXK F5 RENBP SAA2 TYW5 ZBTB25 FUT7 CLTA SLC2A1 APOA2 ENTPD7 MMP9 NDUFAF7 NDUFB9 GYPC SAT2 TOB1 SETDB2 TCAIM GBP3 OPLAH CXCL16 ANKRD34B AGPAT4 SNN RALGDS TNFRSF8 CAMP HDHD2 POP4 CCL3 CRBN GCLM ICAM1 ZNF267 IFI30 AGPAT2 ITGA7 ZNF846 PLAU TSHZ3 OAT MPZL1 ANPEP TPCN2 GTF2A1 FPGT NFKBIE ARL8B NRIP3 LYSMD1 AGA TACSTD2 BRI3BP LAIR1 MTARC1 CGRRF1 MOSPD3 WDR81 C11orf96 ASB1 TFDP1 ZPR1 PSMA6 GATD1 PRPF18 SNX8 ARHGAP24 NECAB1 TRIQK LAMP1 BATF2 FCRL1 CLCN6 CDADC1 CD82 RASGEF1B PRDM1 PTGIR C2CD4B EPHB4 SSTR3 C11orf21 ANXA3 RMND1 AZI2 SWAP70 CLC TXLNA CNPY2 TCTA AGL PRR5L TRPS1 ZNF668 METTL23 MT-ND4L FLYWCH2 BHLHE40 BRI3 ATP9A MGA TCHP PLD6 IFT81 CD24 FADD AGAP2 FMNL3 P2RX4 WASHC2A BIRC3 DNAJC10 S100A12 APOB LRRC70 CCL3L1 PUDP AK4 CTSH OSBPL9 AKR1A1 SLC25A13 CXCL8 BPI MCM8 IFIH1 PLA2G4C CLEC5A WIPI1 GNAZ TUBA4A GPR141 SPTBN1 UQCRC2 RNF10 HMGA1 PRDM5 WHRN AMDHD2 CYFIP2 LILRA4 RFLNB FGG SGPP2 ZSWIM4 MPZL2 RALGPS2 SGMS2 RCAN1 MS4A6A DYTN PIK3R6 EDC3 GYG1 DUSP5 TMEM158 CST7 FLCN DYNC1I2 CALM1 TCEAL4 TNF SQSTM1 VEGFB CD163 S100A8 SLC35B2 TPP1 PTCRA BMX CRLS1 HIVEP2 PLIN2 PDE4DIP CEACAM1 PANK4 TSHZ1 PMS2 GOSR2 RGS12 MSRA MIIP OSCAR SCN9A GALC MGLL CRP HPX NDUFA13 NOD2 BST1 MANSC1 HMGB2 ACSL5 SRD5A1 GSTM4 IL15RA TFF3 DDX39A CHI3L1 DAG1 MNMIP1 CORO2A MRPS6 SLC25A51 MTRR TESC CYP27A1 STX8 PIK3AP1 SPNS1 TTLL4 LSM14B MT1H COPG2 ARHGAP31 IDNK PEAK1 PRL ZNF557 LCN2 FGB GALNT2 ARHGAP21 SPINK1 PYGL MT-ND4 TANK SGK1 NFKB2 RRN3 SLC25A24 EDEM1 MCEMP1 SDHAF3 ADSL S100A4 LCP2 ZC3H12A PHC1 SGTB EGR2 MT1G RNF185 NR1D1 WIZ TMEM187 ELK1 MAGED2 ALAD TBC1D2 AGAP3 LIMS1 SOD2 ADAM19 CHI3L2 JMJD6 RGCC ZNF780A PXYLP1 OAS1 MT1F AZIN1 LAT TIMM10 PRKAR2B TSPYL2 DUSP10 OTX1 CAPNS1 FLVCR1 NPC2 SMPDL3A LAMP3 ZNF117 DUSP2 ETV5 SLC37A3 ZNF554 CD22 NUP62 GADD45A SYTL1 ADPRH TOR4A FAM217B TRNAU1AP LDLR SUCLG1 PLEKHO1 SLC40A1 ILRUN ANKRD37 MT-CO3 TGM2 IL1B TMEM254 CDK5R1 DRC12 CSF1 SLC25A27 NINJ1 RFC1 GBP4 EIF5A MT2A AMBP WDFY4 VTI1B TCN1 RPH3A FAM50A P2RY2 OAS3 IFI6 AGFG1 LAMB3 TDRD9 TRIP10 POLR2L PSMD10 GNG2 EID1 PGD GCH1 FCN1 CD9 FAAP20 MT-ND1 CLTCL1 MSRB2 TSPO BEND7 SH3RF3 CCL20 MREG VPS54 CEP20 FAM110A LONRF3 HINT3 CD177 HSD17B4 TKTL1 OSBP2 C3AR1 SELENOH RIPOR1 PCGF3 BIK COPS9 IL1A PLP2 TMEM140 TBC1D15 PPP2R3B FBXO9 SUCNR1 PIK3IP1 ZNF787 SCARF1 NAPRT UBE2F HP BDP1 NKIRAS1 ACAT2 MRNIP ARHGAP19 ZBED1 OSTM1 GTSE1 UBE2E1 NEU1 IFIT3 DDX60 KIF1B LY6E SERPINB9 TRIM14 OLR1 S1PR1 CEBPA CHST13 CEP120 S100A9 PTPN22 GSAP NBN NTNG2 CAPG ZNF395 HSPA1B COLGALT1 CYREN PGM1 VPS36 ANKRD55 PHLDA2 GCNT1 KIAA0930 CEBPZOS SLPI TGIF1 NPC1 FAM89A UQCRFS1 APOL6 EPHA4 PARD6B SLCO4A1 RNF103-CHMP3 ARHGAP12 RHOU SEC31B TMEM131 MT-CYB MUL1 GNA15 PLEK ADAMTS3 ATP6V1D TSR2 HAMP COMMD4 NME8 TFDP2 MDC1 LRRN1 CXCR4 IER3 CD69 ORAI2 KLHL5 RBL2 IPO11 IARS2 TNFAIP3 PREB PRDM8 SLC38A7 INAFM2 GNA12 WTAP SPATA6 SYNE1 TREML1 DDX42 OSGEP ABCC5 OPA1 VWA8 DOCK4 APMAP ABCG1 PARP16 SAA1 TSNARE1 ACAD8 RPH3AL RHOH COXFA4L3 ECHDC3 CNST TMEM205 GGA1 FBXW2 LSM6 MYBPH B3GALNT1 COXFA4 S100P ITGA6 MT-ND2 DHRS9 VIM CLEC4D SLC39A8 SLC22A1 SCN1B ZBTB6 COL17A1 CRISP3 CDCP1 TMEM273 ITGAM GK5 TSPAN2 FLNA DENND2D ZNF282 MUCL1 IFT20 HEY1 CTSD KCNH4

Column: 41467_2023_37674_MOESM4_ESM.xlsx-Mono_Macro_Subcluster_Marker-MEGF9
Genes (240): NRP2 ANKRD34B NR1H3 CDA SLC7A8 SUCNR1 CLEC4E KITLG ADAM19 VCAM1 NRIP3 JAKMIP2 SCD CX3CR1 MGLL CD276 IGSF21 GSDME MT1H ETV5 CD209 CXCL5 PRXL2A HOXB6 C2 EPB41L2 HLA-DQA2 EMB CXCL1 CAVIN3 GPNMB PPM1N S1PR3 CCDC152 GPR34 ARHGAP10 CCL8 DACH1 HMGB2 COLEC12 L1TD1 MTARC1 S100A8 ZNF703 CYP27A1 ID3 ACE PLAU FBLN5 MT1G TUBA1C GATM VNN1 FABP5 RNASE2 LYVE1 GPR27 ITGB8 TMEM71 SDS PLP2 NEURL1 PADI4 MRC1 LYZ GALM CREB5 CDKN1C NOL4L VCAN TREM2 CKB TMEM37 C1orf54 CXCL12 RAB7B C1QA DAB2 RASGRP3 PTP4A3 SH2D1B KCNJ15 SELENOP PADI2 C1QC F5 VEGFB NRG1 PKIB AXL IFITM1 FUCA1 BPI RAB3IL1 ACKR3 FCGBP F13A1 GPR141 GSTA4 MS4A3 CLU SDC3 RAB42 SLCO2B1 SLC7A11 APOE IFI27 PROK2 LGALS2 FLT3 CCL20 FPR3 PTGES CD72 MAPK13 CCR2 C1QB EBI3 VSTM1 CYFIP2 MGST1 RND3 SCN1B PCOLCE2 RPH3A MMP25 LGALS3BP MMP19 TDRD9 TIMD4 FN1 TNFAIP6 CYP1B1 MPP7 CD5L HSD17B14 ITGB5 SLCO4C1 FAM20C TCF7L2 ANXA3 CRISPLD2 VNN2 ENPP2 MNDA LDLR CES1 CHST2 PHLDA1 ALOX5AP EMP1 LGMN S100A12 CCL4L2 TNFSF14 HLA-DPB1 PLBD1 RGS1 CLEC4D FSCN1 QPCT NFE2 ADGRE3 SIGLEC1 CCL18 ADGRG6 CETP SELENBP1 PLTP FABP4 SERPINB10 MTUS1 MT1F FOXRED2 GFRA2 CTSL TFPI LILRA4 S100A9 LILRB5 SPN RNASE3 CASP5 FOLR3 SFTPD TSPAN2 PPP1R17 ARHGAP22 FABP3 APCDD1 A2M SELL SERPINB2 HOPX HS3ST1 ATP1B1 ASGR2 SLC40A1 NRP1 LPAR5 CD79B HLA-DOA LYPD2 SNAI1 MPO HLA-DQA1 STEAP4 HP TSPAN33 DHRS9 CST7 NLRP12 TNS1 MAP2K6 CNRIP1 CCL2 RNASE1 ITGA9 ITGB7 BACE1 TMEM158 ARHGAP29 ENG MCEMP1 SULT1B1 FRMD4A SHE FCAR CCL7 CD109 CSF1 CLIC2 COXFA4L3 IL4I1 HAMP P2RY6 APOC1 FOLR2 SPP1 CYP4F22

Column: 41467_2023_37674_MOESM4_ESM.xlsx-T0_vs_T1_Cell2Cell_Neutrophils-source_genesymbol
Genes (23): HLA-DRB1 HLA-DRB5 CCL4 ALCAM NRXN3 VEGFA ADGRE5 CXCL8 ANXA1 SELL NRXN1 CCL3L1 HLA-DPA1 ENTPD1 IL1B ICAM1 CCL3 CXCL16 HLA-DRA TNFSF8 CLEC2B SAA1 TNF

Column: 41467_2023_37674_MOESM4_ESM.xlsx-T0_vs_T1_Cell2Cell_Neutrophils-target_genesymbol
Genes (30): TNFRSF1A CD6 FLT1 TMIGD3 ITGB2 FPR3 IL1RAP CD34 ITGAM SPN FPR1 TNFRSF1B CD55 CXCR2 ITGAL CXCR6 CCR1 KLRB1 CXCR1 IL1R2 TNFRSF8 FPR2 ADORA2B ITGAX CD4 PODXL CCR5 KDR IL1R1 NLGN1

Column: 41467_2023_37674_MOESM4_ESM.xlsx-T0_vs_T1_Cell2Cell_Mono_Macro-source_genesymbol
Genes (45): FCER2 CD22 HLA-DMB CXCL3 KITLG COL6A3 NAMPT CCL3 CCL8 SELPLG CXCL12 JAG1 ENTPD1 FN1 NCAM1 CDH1 CCL7 THBS1 CSF1 CXCL8 TGFA SPP1 IL7 SEMA4C GDF15 NRG1 IL33 RETN CD226 CCL3L1 GAS6 TNFSF14 TNF SEMA5A SEMA6B CCL2 HLA-DOA VEGFB CXCL2 CXCL1 CCL23 SIGLEC1 AREG CCL4 SELL

Column: 41467_2023_37674_MOESM4_ESM.xlsx-T0_vs_T1_Cell2Cell_Mono_Macro-target_genesymbol
Genes (73): FLT1 CCR2 PLXNA2 CD4 PLXNA3 ERBB3 FGFR1 KLRG1 MERTK INSR KIT PTPRC NOTCH4 ITGB7 CCR3 LTBR ERBB4 ITGAM ADORA2B TNFRSF1B ITGAE PLXNA1 CD36 ITGB8 SELL ERBB2 ITGB1 IL33R TNFRSF14 L1CAM ITGB5 CR2 IL2RG TLR4 ITGA2 NOTCH2 CAP1 AXL IL7R PLXNB2 CD44 ITGAV IL1RAP ACKR3 CCR5 ITGB6 NOTCH1 TNFRSF1A ITGA5 ITGA9 EGFR CD47 CXCR2 CD34 CCR1 ITGA8 PVR TGFBR2 PLXNA4 ITGB3 CXCR4 ITGA4 ITGA3 NECTIN2 TMIGD3 SDC4 ITGAX SPN CSF1R ITGB2 CXCR1 SDC1 PODXL
